Paper: PMC13518462
Source: Rummagene, which extracts columns of genes from supplementary tables. Genes are given as human symbols even where the study used another organism, and not in the table's order.

Column: v1.xml-Table_2-Field_meas_number
Genes (11): ATP5PF, F10, F11, F12, F2, F3, F5, F7, F8, F9, MAMLD1
